Source: Rummagene, which extracts columns of genes from supplementary tables. Genes are given as human symbols even where the study used another organism, and not in the table's order.

Genes (279): ABCB1 ABCG5 ACTA1 ACY1 AGO1 AIFM1 AKR7A2 ALOX5 ANKRD17 ANO1 ANP32B APMAP ARF6 ARG2 ARIH2 ARPC1A ARPC5L ASB17 ASB2 ASIC3 ASPH ATG5 ATP10A ATP5F1A ATXN1L BAD BAG2 BIRC5 BNIP3L BRINP3 C3orf18 C5 CA2 CACNG2 CALCA CALM2 CAMK4 CAMTA1 CARMIL2 CCDC86 CCER1 CD3E CD4 CEP41 CEP85 CHI3L1 CIB1 CISD2 CLCN2 CLEC17A CLIC2 CNKSR3 CNNM4 CNOT12 COL28A1 COL3A1 COLQ COTL1 CRABP2 CTDSP2 CTSH CXCL10 CYB5R2 CYP20A1 DCTPP1 DCX DDO DDX18 DDX6 DISP3 DNAH10 EBF3 EEF2K EGLN2 ELL2 ENDOD1 EPO ERBIN ERRFI1 F2R FADS3 FAM162A FBN2 FGF1 FGL2 FNDC3A FNDC4 FNTA FXYD2 G6PD GADD45B GALR3 GATA3 GJA5 GNAT1 GPR171 GRIK5 GRK6 HABP2 HFE HLA-DQB2 HLF HOXB2 HOXC13 HPS6 HSPA5 ICAM2 ID2 IFI30 IFNA21 IL13 IL23A IRF7 ISL1 ISX ITGA10 ITGB2 ITPKC JMJD1C JPH4 KCNE1 KCNH2 KCNJ8 KCNK2 KDM4A KLK9 KMT2E LAMP1 LIF LPP LRFN4 LRRFIP1 LRRTM4 MADD MAG MAP2K3 MARVELD3 MCM5 MCTS1 MEGF8 MICALL1 MMP12 MRPS11 MTCH1 MUCL1 MYH11 NBEAL1 NDUFS1 NEB NEK4 NEU1 NFATC3 NFKBIL1 NKG7 NKRF NOTCH4 NPRL2 OPRPN OR10G8 OR2AE1 OTOA OTX2 P2RX7 P2RY12 P2RY13 PDE4D PDHB PEAK1 PEG10 PGK1 PHF3 PIK3CA PIK3R6 PIKFYVE PIP5K1B PKP4 PLA2G4A PLN PLPP3 PLXNA1 PML POLG2 PPARGC1A PPBP PPP1R12A PPP3CA PRKCE PRKCQ PRKRIP1 PSMD7 PTPRS PUF60 QTRT2 R3HDM1 RAB31 RAB34 RAB5A RCC2 RELB RIC8A RIPK3 RPH3AL RPL22 RPL27 RRP1B RRP7A RSBN1 SAA4 SCYL1 SDHD SEMA4G SENP6 SERPINA10 SETD4 SGK3 SHISA7 SIN3A SIRT4 SIX4 SLC16A12 SLC22A8 SLC23A2 SLC25A17 SLC25A36 SLC26A6 SLC26A9 SLC31A2 SLC34A1 SLC9B2 SNAP23 SNX20 SPTBN4 SRSF1 SSBP1 ST6GALNAC2 STAT6 STEAP2 STK31 SUPT5H TARDBP TCEA1 TCF12 TERF2 TFPI TH THBS4 TIGAR TLR2 TLR6 TMBIM6 TMPO TNF TNFRSF10A TNFSF8 TNNC1 TOR1AIP1 TPD52L1 TRH TRIM5 TRIOBP TRPA1 TRPC4 TSC2 TSLIG3B TUBA4A TUSC2 TXN2 UBE2I UNC13D USP6 VAMP3 VPS45 WHAMM WIPF1 XPC XPO1 ZC3H12A ZER1 ZNF44
Column: EMS117977-supplement-Supplementary_Data2.xlsx-6235_preselected_GeneSets-Unnamed_313
Caption: run the final BubbleMap analysis, we used a total of 24 selected gene sets (**Supplementary Data 2**)

Genes (274): ABCC5 ABHD14A ACOXL ACSBG1 ACSF2 ADH4 ADH5 ADM ADSS1 AMD1 ANGPT1 ANXA1 APBA2 APLP2 ARID5B ASAH1 ASS1 ATP1A3 ATP2A3 ATP6AP1 AURKB BCAP31 BHLHA15 BIK BIRC3 BRIX1 CA1 CAMK1D CAP1 CAPZA1 CAPZA3 CCDC88B CCR2 CDC25A CEP135 CFAP43 CHCHD3 CHMP4A CHRNE CILP CIMIP4 CLEC18A CLEC3B CLTA CLVS1 COL18A1 CORO1A CRACR2A CRAT CSHL1 CSRNP1 CUX1 CXCR4 CYP11A1 CYP2C9 DCLK1 DDX10 DDX23 DGCR8 DLG1 DLL1 DLX3 DMRT1 DPM2 DPP4 EGR2 EHD1 EHD4 EIF2AK4 EIF4E ETS1 F7 FA2H FAF1 FAM117A FAM76B FAS FBLN5 FBXO32 FHDC1 FN1 FRMD6 GABARAPL1 GABRB1 GAL3ST1 GATA2 GEN1 GMFG GNAT2 GP1BA GPR12 GRK2 HHIP HHIPL1 HK2 HLA-DOA HLA-DOB HLA-DPB1 HMGCS2 HOXC8 HPRT1 HSPA8 ID1 ID3 IDH3B IDO1 IFI30 IL12A IL33R IRAK2 IRAK4 ITPK1 KAT2A KCNK1 KHSRP KIF1B KIN KIT KLK7 KPNA4 LBH LPCAT3 LPL LRCH2 LRRN2 LY6D LYN MACF1 MAFB MAFF MAPK9 MAST2 MBL2 MEF2C MGARP MLLT6 MMP13 MMP2 MSRB3 MTUS1 MUL1 MYL2 MYOZ1 NCBP3 NCKAP1 NDUFA2 NDUFAF4 NECTIN4 NEDD4 NFAM1 NFATC3 NHERF1 NOS2 NR1H3 NR2F6 NRP2 NUDC OR4F16 OSTN OTC P2RY14 PAK2 PAPOLG PARK7 PAWR PCDH11Y PCLAF PDK1 PER1 PGGT1B PIK3CB PIK3CG PIK3R1 PIK3R3 PITX2 PKIB PLA2G7 PLCL2 PLG PLOD2 PLPP1 PLXND1 PNMA2 PNN PPM1L PRKACA PRKAR2B PRKCA PRKCD PRKCG PROZ PSMA7 PSME2 PTPRO RAB10 RAB6A RARA RBM33 RBM47 RGPD5 RHOB RHOH RNASEH2B RNF149 RPL24 RPL28 RPS3 RRM1 RRP1B SCARA5 SCN1A SCN5A SEMA4G SERPINF2 SETMAR SLC19A2 SLC1A3 SLC25A11 SLC25A44 SLC26A4 SLC2A1 SLC38A4 SLC4A4 SLC4A7 SLC50A1 SLC5A9 SMURF2 SNX6 SP100 SP4 SPEF2 SPSB2 SRF SSX2IP STK33 STMN3 STXBP1 STXBP5 SUCLA2 SULF2 SYDE2 TAF12 TBC1D10B TCEAL9 TCF15 TCF7L2 TF TGIF1 TIMM8A TIMP4 TMEM70 TNFRSF4 TNFSF9 TNRC6B TRPC5 TSPAN6 UBB UBE2N UBE2Q2 UBXN4 USP14 VEGFC VPS36 VRK3 WDR77 WEE1 WNT7B WRAP53 WTAP XPNPEP1 YIPF1 YPEL2 ZBBX ZBTB33
Column: EMS117977-supplement-Supplementary_Data2.xlsx-6235_preselected_GeneSets-Unnamed_314
Caption: run the final BubbleMap analysis, we used a total of 24 selected gene sets (**Supplementary Data 2**)

Genes (274): ABCB1 ACACA ACBD3 ACOX2 ACSL1 ACVR1 ADAM9 AGPAT4 ALG9 ANXA1 ARFGAP3 ARHGEF6 ASAH1 ATP8B3 BAHD1 BAMBI BAZ2A BCL2 BCL2L1 BCOR BLVRA BMF BMP1 BMP10 BMP6 BPIFA1 C1QTNF2 CABP1 CAMSAP2 CCL17 CCL3 CCNE2 CCR1 CCT8 CD177 CD276 CDC42EP3 CDH1 CDH11 CDH3 CEBPA CEP57 CFAP251 CFTR CHD4 CHKA CHMP4A CHRM1 CIDEA CKAP4 CKB CLEC18B CLEC2B CLEC3B CLIC1 CLPX CNGB1 CPE CTNNA2 CXCL14 CYBA CYFIP2 CYLC1 CYP26B1 CYP2D6 DCN DHRS3 DIAPH1 DIO2 DLG4 DMD DMTF1 DOCK2 DUSP6 EBP EDN1 EEF1E1 EFNB2 F2 FADD FGD3 FGL2 FKBP10 FPGS FZD4 GADD45A GBP1 GIMAP4 GNAZ GNB1 GNPTG GPD1L GPR88 GPRC5B GPX2 GRM1 GSTP1 H3C12 HLA-DRB1 HMMR HOXB2 IBTK ID1 IDH1 IFI30 IFIT1 IL1RAPL1 IMPA2 INSM1 IQGAP2 IRF2 IRF8 ITGA4 JAK3 KLF6 KLHL5 KLHL7 KLRD1 KRT19 LAMA2 LCN2 LSM7 LTB LUZP1 LYVE1 MAF MAPRE1 MEF2C MELK MFN2 MLXIPL MMP12 MMP14 MMP3 MORN1 MPHOSPH6 MRPL16 MSRB3 MYL3 NAGK NDEL1 NDUFS2 NEDD4 NELL1 NLRC4 NPR3 NSMF NUP98 OMG OR2M2 OR6N2 P2RY6 PANK1 PARS2 PCDH9 PCDHA1 PCDHB3 PDCD7 PDGFA PDHX PEX13 PFKL PIK3R1 PIP4P2 PLA2G1B PLCL1 PLEKHA2 PLK2 PLPP2 PLS1 PMP22 PNRC1 POLR2F PRKCH PRKCQ PRODH PRTG PSMB7 PSMD8 PTBP3 PTCD2 PUS1 PWP2 PWWP3B RAB11A RALGDS RC3H2 RDX RELB RFX6 RHOA RIPOR1 RNF11 RNF128 RNF2 ROM1 RPL8 RPS26 RRP7A RTKN RUFY3 SAMD9 SCN9A SCX SDF2L1 SEMA3F SERPINE1 SGPL1 SH2B3 SLAIN1 SLC26A7 SLC43A1 SLC4A3 SLCO3A1 SNF8 SPARC SPOCK3 SPRR2B SPRY2 SSC5D ST3GAL2 STAT2 STMN1 SURF6 SYMPK TAB3 TACSTD2 TAMM41 TBL1XR1 TFAP2D TICAM1 TIMD4 TIMP1 TIRAP TLR3 TLR8 TM7SF2 TMED9 TMEM156 TMEM230 TMIGD1 TMPRSS6 TNFRSF11B TNFSF13 TNS2 TP53INP1 TP73 TPD52 TPO TRAF1 TRIB2 TRIM14 TRIM59 TRPC6 TRPS1 TULP1 UBE2M UBE2V1 UGT1A6 USP3 VAC14 VAMP3 VAMP5 VEGFD VIL1 VIP WDR83OS WFDC2 WNT10A XIRP1 XPO1 ZFPM2 ZNF165 ZRANB3
Column: EMS117977-supplement-Supplementary_Data2.xlsx-6235_preselected_GeneSets-Unnamed_315
Caption: run the final BubbleMap analysis, we used a total of 24 selected gene sets (**Supplementary Data 2**)

Genes (271): ABHD2 ABLIM1 ACOT9 ACSF2 ADAM17 ADAMTS6 ADCY9 ADH5 ADRB2 AHNAK2 AKT1 ALAS1 ALDH2 ALOX12 ANK1 ANXA2 ANXA7 AP3B1 APBB1 APOOL ARFIP1 ARPC3 ATP2B2 ATP5F1C AZIN1 BANF1 BCHE BCL6 BHLHE40 BHMT BNIP3L BORCS6 BTK C11orf96 CACNA1E CAPN3 CBLN1 CCDC88A CCNDBP1 CCNG1 CCNK CD99 CDHR1 CDK16 CDK6 CDKN2C CGN CHST11 CITED2 CLDN2 CLEC18C CLIP1 CLN3 CLSPN CMA1 CMTM3 COG8 COL3A1 COPZ2 COQ3 CPSF1 CPZ CRIP1 CSF1R CSMD3 CTSH CX3CL1 CXCR5 CYB561D2 CYP1B1 DAPK1 DCAF1 DCN DEFB134 DLD DLX4 DNAH7 DNAJA3 DOCK9 E2F5 EGFL6 EIF4ENIF1 ENTPD2 EPB41L3 EPHB1 EYA1 F10 FAM13B FASTKD1 FKBP1B FLNA FLOT2 FLVCR2 FNDC4 FOXM1 FOXR1 FYB1 FZD2 GABBR1 GABRA3 GINS4 GIPR GJA5 GLRX GM2A GNAO1 GNB1 GNB2 GORASP2 GPER1 GPR161 GRIN2B GRN GZMM H2BC21 H3C12 HCLS1 HERC3 HLA-B HLA-G HMGN1 HNRNPC HSD17B1 HSPD1 HSPE1 IFI16 IFNA13 IFNA7 IGF2R IKZF4 IL2 IL34 IL6 ILDR2 IMMT INAVA IQGAP2 IRF1 ITGA2 ITM2C KCNJ2 KCNN4 KIAA1549L KNTC1 KREMEN1 KRIT1 KRT4 LACTB2 LAX1 LHX2 LMOD1 LXN LY6E LYSMD2 MAML3 MAP3K13 MASP1 MAVS MED8 MFF MMP15 MMP23B MRPL50 MRPS18A MTX1 MYADM MYCBP MYD88 MYH10 NCALD NCOA1 NDUFA8 NEDD9 NFATC1 NFATC3 NFKBIA NHERF1 NIPAL3 OLFM2 OR6K2 PACSIN1 PARVB PCDH11X PCDH8 PCK2 PCNX2 PEBP1 PER1 PEX6 PIK3R2 PKHD1 PLEC PLEKHG2 PLPPR4 POU1F1 PPARGC1B PPIL1 PPP1R3D PRF1 PRICKLE1 PRKCG PRKCQ PRR13 PSMD9 PTGDR2 PTPN11 PTPN2 PXN QSOX1 R3HCC1L RAB5C RAC2 RAF1 RASEF RBM12 RELB RESF1 RFC4 RNF181 RPE RPL10A RPL14 RPS14 S100A9 S100PBP S1PR4 SAP30 SAXO1 SCNN1A SCPEP1 SFPQ SFTPC SKIDA1 SLC16A7 SLC27A3 SLCO2A1 SPARC SPG21 SQSTM1 SRSF1 STMN2 STOM TAPT1 TCP1 TDRP TF THG1L THOP1 THPO TLR5 TLR7 TMC5 TNC TNFRSF10A TNFSF4 TNIK TNPO3 TOP1 TPT1 TSSK2 TTC3 TXNIP UEVLD USF2 VAMP7 VEGFA WDR45B WHAMM YWHAE ZMIZ1 ZNF273
Column: EMS117977-supplement-Supplementary_Data2.xlsx-6235_preselected_GeneSets-Unnamed_316
Caption: run the final BubbleMap analysis, we used a total of 24 selected gene sets (**Supplementary Data 2**)

Genes (268): ACTA2 ACTR1A ADAM10 ADCY7 ADCYAP1 ADIPOR2 ADRA2A AGER AGPAT3 AHCY AMER1 AMIGO2 ANXA1 APEX1 APLF ARHGAP27 ARHGAP35 ARHGAP45 ARSA ATP1A2 ATP6V0A4 ATP6V0D1 ATP6V1A BAX BCL6 BMPR1A BOLA2 BUB1 C5orf22 C5orf24 CACNB2 CACNB4 CALR CALU CARNMT1 CASP3 CCDC50 CCNJ CCR1 CD1D CD247 CD28 CD40LG CD47 CDK14 CDK5R1 CFAP47 CHMP1A CHP2 CHRNA10 CIP2A CKAP5 CLBA1 CLCA4 CLEC19A CNOT9 CNTN1 CSNK2A2 CSRP3 CST3 CSTL1 CXCL8 CYBA CYP4B1 DIDO1 DMD DNAJC3 DOK6 DPY30 DYRK3 ECPAS EDA EDRF1 EFEMP1 EGLN3 EIF1AD ELL EPS8L1 ERCC3 F11R FARS2 FAS FAXC FBXW11 FGD4 FLNA FLT1 FNBP1 FNTA FOSL1 FOXO4 FSCN1 FZD10 GABRA3 GAD1 GAL GAS2L2 GAS6 GLS GMPR GNB2 GPM6A GPR68 GRK6 H4C15 HAGHL HAS2 HAUS6 HIPK2 HLA-DRB4 HMGB1 HOXB7 HPN HSDL2 HTRA2 IDH3B IFNB1 IGSF1 IGSF6 IHO1 IKZF2 IL17C INSM1 IRAK1 IRF6 ISG20 JMJD1C JOSD1 JPH1 KCNAB1 KCNK13 KIAA0930 KIF13A LAMP1 LARP6 LDAF1 LGALS9 LHX9 LIMCH1 MACF1 MADD MAPK1 MATN2 MICALL2 MLYCD MMP16 MNDA MRPL2 MRPL34 MTERF1 MTPAP MTX2 NAAA NCK2 NDUFA13 NECTIN4 NEIL1 NEK4 NFE2L2 NLRC4 NONO NOS2 NPL NTRK3 OLFM1 OR2G3 OR8J2 ORAI2 OTP OXSR1 P2RX2 PADI2 PAX8 PDIA4 PHB1 PHF21B PIP4K2C PLCXD3 PLET1 PLK1 PLPP3 PMAIP1 POLR2M POLR3E POU1F1 PPIF PPM1D PRDX4 PRKCZ PRPF40A PRRX2 PSMA8 PTGR3 PTPRN RAB14 RAB2A RASA4B RELB RFXANK RHOQ RNASE1 RPS19 RPS19BP1 RTN1 RUVBL1 RYBP SATB2 SCAF8 SCARB1 SCIN SCUBE1 SEMA3A SEMA4C SERPINB5 SERPINI1 SLC2A5 SLC31A2 SLC3A2 SLC7A8 SLCO5A1 SMOC2 SNAP23 SNCA SNX10 SOBP SPEM1 SPINT2 SPNS3 SREBF2 SRSF2 SSX3 STAC2 STAMBP SUN5 SYT13 TACSTD2 TBC1D10B TBC1D15 TCF21 TCFL5 TECPR1 TECR TET2 TGFB1I1 THBS1 THTPA TIMM13 TIMM50 TIPE3 TLR3 TLR9 TMEM178A TMOD3 TNFAIP2 TRAFD1 TRAT1 TRDN TRIM5 UFSP2 ULBP1 VAV1 VEGFB WWTR1 XCL1 YWHAG ZBTB43 ZFP91 ZNF784
Column: EMS117977-supplement-Supplementary_Data2.xlsx-6235_preselected_GeneSets-Unnamed_317
Caption: run the final BubbleMap analysis, we used a total of 24 selected gene sets (**Supplementary Data 2**)

Genes (272): ABI1 ABLIM3 ACAD11 AGTR1 AKAP1 AKR1C2 AKR1C3 ALDOA ALMS1 ANKRD28 ANO3 APC APEX2 APOA5 ARF1 ARFGEF1 ARHGEF39 ARL13B ASGR1 ASIC2 ASPSCR1 ATG9B ATP6V0D1 ATP6V0D2 ATP7B ATXN1 AURKA B4GALT3 BCHE BCL11B BORCS8 BPY2 BTK C1orf21 CA3 CALML3 CALML4 CASQ1 CCT4 CD69 CD81 CDK1 CENPA CFL2 CHAT CIC CKLF CLDN15 CLEC1A COL21A1 COPB2 CORIN CORO2B CPNE1 CRBN CRY2 CSF1 CSF1R CST3 CTNNB1 CTSK CUBN CXCL1 CXCL14 CXCL5 CYP1B1 DACH1 DAW1 DCN DGKD DHRS7 DMGDH DMXL1 DNAJC13 DNPH1 DOCK5 DUS4L DUSP3 EEF1A2 EFHD1 EFNA1 EGLN3 EIF2B4 EP300 EPHX2 ERRFI1 EZH2 FAM13B FAM43A FASLG FCN2 FFAR2 FLOT1 FLRT3 FMOD FPR2 FTL G6PC1 GATA2 GFI1 GJA5 GLT8D1 GM2A GNB3 GNL1 GOLGA1 GPD1L GPD2 GPR37 GPR37L1 GPRC5B GRSF1 HADHA HAGHL HJURP HNRNPK HOXA11 HTRA2 ID3 IFNA10 IFNK IGF1 ITGA5 IYD JPH1 KCND1 KIAA0319L KIF20B KLK3 LAMC3 LARP1 LIMA1 LRFN1 LZTFL1 MAFB MAG MAP3K10 MAPKAPK2 MARCHF6 MATN1 MFF MGST1 MIDN MIGA1 MMGT1 MMP14 MMP17 MRGPRX2 MRPS34 MSN MTSS1 MUC16 MYADM NAGLU NAIP NARS1 NDST1 NDUFA7 NEDD8 NEDD9 NHP2 NKIRAS2 NKX3-1 NKX6-1 NOS1AP NUDT5 NUP153 NUP93 OAS1 OR2G2 P2RY2 PAFAH1B3 PAIP1 PAX6 PAXX PCDH8 PDCD5 PF4V1 PNLIPRP2 POC1B POSTN PPP3CB PPT1 PRC1 PRDM2 PRICKLE1 PRKCQ PRKG1 PROM1 PSMB1 PTGER4 PTK7 PTMA PTPRK RAB18 RAD23B RAF1 RAMP2 RBFOX2 RBMS2 RBSN RDH10 RELB RIPK1 RPL19 RPS27L RPSA RRM2 RYR1 SCARB1 SCRN1 SCUBE3 SECISBP2L SELENOK SERINC4 SERPINE1 SERPINI1 SH3BGRL2 SHROOM2 SLC23A2 SLC31A1 SLC4A1 SLCO1B3 SLIT3 SOCS3 SRF SSH1 STAT5A STMP1 STOML2 SUPT16H SYF2 SYNGR3 SYNM SYT8 TAF9B TAOK2 TBC1D2 TCEAL6 TDG THEMIS2 TIMM44 TJAP1 TLNRD1 TLR4 TLR5 TLR7 TMEM184B TMTC2 TNFRSF11A TNFSF4 TRAK1 TRIM24 TRNP1 UBE2I UBE2N UBL5 UGT3A1 UMPS VCP VEGFC VTI1A WBP2 WDTC1 WFS1 WIF1 WSB1 ZBTB18 ZBTB33 ZBTB41 ZFP90 ZNF296
Column: EMS117977-supplement-Supplementary_Data2.xlsx-6235_preselected_GeneSets-Unnamed_318
Caption: run the final BubbleMap analysis, we used a total of 24 selected gene sets (**Supplementary Data 2**)

Genes (273): ABCA8 ABCB6 ABI3 ACE ACSL4 ADM AGPS ALDOB ALPK1 ANAPC16 ANGPTL4 AP1M2 APOH AQP11 ARHGDIB ARID4A ARL4C ARPC2 ATG5 ATP1B1 ATP2C1 ATP5ME ATP6V0B ATP6V1C2 BAD BCL10 BIRC3 BMP5 C1QB C1orf216 C5AR2 CA2 CALU CASP9 CCDC107 CCR2 CD160 CD320 CD44 CD59 CDH2 CDKL2 CDV3 CENPK CFI CFTR CHIA CHMP1B CHRD CHRNA3 CHRNB4 CHST8 CLEC1B CLIC1 CLNS1A CLPB CNOT8 COASY COMMD4 COMMD5 CPT1C CR1 CSDE1 CTNNAL1 CTSS CXCL17 CYP11A1 CYP2A7 DAG1 DAPP1 DCAF12L1 DCTN3 DDX60 DEFB118 DHX30 DKC1 DLD DMD DNAJB8 DNAJC2 DST EDN2 EDNRA EIF4E2 ELOA EMD EPN1 ERAP1 ETFB EYA1 F2R F2RL2 FAM133B FGFRL1 FLT1 FLVCR1 FMO5 FN1 FNIP1 FOLR1 FOXP1 GABARAPL2 GABRA2 GALT GAS2L2 GATA3 GBF1 GCLC GDF15 GDI2 GGT6 GINS1 GJB3 GLO1 GMFB GNG3 GPX4 GYPC H2AC25 HFM1 HLA-DRB1 HOXB9 HRAS HS3ST3A1 HS3ST4 HSP90AB1 HSPA1B HSPH1 IDH3B IFT20 IL12B IL13RA2 IRF7 ITGB1 JAK1 JPH1 JPH3 KCNK1 KIF22 KIF4A KLF10 KMT2A KRAS LAMC1 LATS1 LDLRAP1 LEP LILRB2 LMO2 LRRK2 LRRN3 MAP4 MARCKS MBP MFN1 MID1IP1 MINAR2 MMP19 MPL MPZL3 MYH11 MYH7 MYH9 NABP1 NAV2 NCOA3 NOL7 NPC1 NPHS2 NPNT NPY2R NR1D1 NR1H2 NRP2 NUDT21 NXN NXT1 OR2C3 OR5AU1 OS9 OSBPL5 PADI2 PAQR5 PHYHD1 PICALM PIK3CD PLA2G1B PLEKHF1 PLK2 PLN POU2AF1 PPARG PPP1R13B PPP1R14A PPP3CC PRDM1 PRKCI PRKG2 PROM1 PTGER4 PTPN11 PXDN PYDC1 RABGAP1L RAD51 RDH16 RPL35 SAA1 SAMTOR SCAMP5 SCN4B SEC24C SEMA4C SET SF1 SGSM3 SHANK1 SHC1 SIRT1 SLC12A3 SLC25A22 SLC7A4 SLCO1A2 SMO SOAT2 SPATA32 SPIDR SRC SRGN SRSF2 SSH1 ST6GALNAC2 STARD5 STK17B STX1A SUCLG1 SUMO3 SUPV3L1 SYBU SYT9 TAB2 TCEAL5 TCF12 TEC TEK TENT5C THAP1 TNFSF10 TNFSF15 TOMM5 TPCN1 TPRKB TRABD2A TRERF1 TRPC4 TUBA1A UBE2D3 VCPIP1 VPS13C VWC2 WBP1L WDFY3 WDR45 WDR77 WNT1 XCL1 XPNPEP3 ZBTB10 ZBTB16 ZBTB40 ZDHHC3 ZMYM2 ZNHIT3
Column: EMS117977-supplement-Supplementary_Data2.xlsx-6235_preselected_GeneSets-Unnamed_319
Caption: run the final BubbleMap analysis, we used a total of 24 selected gene sets (**Supplementary Data 2**)

Genes (267): ABCA7 ABHD11 ABR ABTB2 ACAD8 ACOT13 ACTN4 ACVR2A ADAMTS1 ADGRB3 ADH1C AFF2 ANKRD13C ANKRD50 AOPEP AP1G2 AQP6 ARHGAP39 ARPC5 ARRDC4 ATG10 ATP12A ATP2B1 ATXN1 BATF2 BAZ2B BBC3 BCL9 BEX3 BMP5 C11orf71 C2CD2 CA12 CALD1 CAMK2D CASQ2 CBFA2T3 CCL21 CCM2 CCN2 CCNO CD244 CD2BP2 CD47 CDK16 CDS1 CELSR1 CENATAC CETP CHST2 CIB2 CISD1 CLEC2A COBLL1 COL5A3 COQ9 COX20 CPXM1 CRACR2B CRHR1 CSF3 CSTF2 CTBP2 CTDSPL2 CTSG CYP11B2 DDX11 DDX19A DEFB135 DENND6B DGUOK DHRS4 DHRS9 DIP2A DNAH5 DNAJB4 DTX1 DTYMK DUOXA1 EEF1A1 EFCAB14 EGLN2 EIF2AK2 ELFN2 ENHO ENO2 F2RL1 FANCF FASLG FMN1 FXYD5 FZD8 GAL GAL3ST3 GFI1B GIP GLRA2 GLRX2 GLUD2 GNAO1 GNG4 GPAM GRID2 GRIN2A GSN GSTA4 GSTCD GTF2F2 HAS3 HAVCR2 HBD HDAC5 HMGB2 HMOX1 HNRNPA3 HOXD9 HSD17B10 ICAM1 ID1 IFI16 IFNK INTS12 ITGB8 ITPK1 JADE1 JAG1 KCNK13 KCTD8 KIAA1328 KLHL14 KLK12 KRAS KRI1 KRT83 LAMP1 LASP1 LCP1 LGALS9 LMNA LRP1B LSR LXN LY96 MAEA MANBA MAP3K8 MAPK1 MBP MCAM MED26 MEF2C MFAP1 MINDY3 MIS12 MMD MMP2 MORC3 MRPL45 MSLN MT1A MT1M MYL6 NDFIP1 NDUFB6 NEO1 NFASC NFKB2 NLGN2 NMI NOS1AP NR4A3 NRP1 NTSR1 OR5V1 OSBPL5 OSGEP P2RY2 PALLD PARP14 PARP8 PCDHA6 PCID2 PEX2 PF4 PGLYRP1 PIK3CA PIP5K1C PKD2 PKIG PLA2G6 PLAGL2 PLAU PLCB1 PLPP1 PLPP4 PMAIP1 PNRC1 POLD4 POLR2I POU2F2 PPP1R14A PPP2R1A PRG3 PRKAR1A PROZ PRUNE2 PSEN1 PSMD13 PSMD6 PTGS1 PTPN6 RAB11FIP5 RAC2 RAP2A RAPGEF5 RASGRP4 RCN3 RLN1 RNMT ROBO1 RPL22 RPL23 RPL3 RPS6KA6 RSBN1 RTN4RL2 RTP4 RYR2 SCN9A SCUBE2 SCUBE3 SHMT1 SKI SLC25A29 SLC6A15 SLC7A8 SOCS3 SRI SST STAT4 STC1 STX8 SYNCRIP SYNGR2 TAFA1 TARBP2 TAS2R50 TIMP4 TMEM94 TMSB4Y TNNI3 TOMM40 TSN TSPAN32 TYROBP UGGT2 VAT1 VAV3 VPS35 VWC2L WASHC5 WDTC1 WIPF1 XDH YEATS4 ZFYVE1 ZNF184
Column: EMS117977-supplement-Supplementary_Data2.xlsx-6235_preselected_GeneSets-Unnamed_320
Caption: run the final BubbleMap analysis, we used a total of 24 selected gene sets (**Supplementary Data 2**)

Genes (271): A1BG ACADSB ADA ADAM11 ADH1C AGPS AKT3 ALAS1 ALDH6A1 ANK2 ANKRA2 AP1S2 AP4S1 APBB1IP APLP2 APTX ASMTL ATP11A ATP1A2 BARHL2 BCL2 BEX4 BIRC5 C1QTNF3 CA2 CALB1 CALD1 CCDC116 CCNT2 CD14 CD79A CDC6 CDH7 CDK17 CEBPB CELF6 CENPM CEP43 CFHR5 CHD7 CIRBP CKS1B CLCA2 CLEC2B CLIC6 CNGA2 CPE CRISPLD2 CRKL CSNK2A2 CTSH CTTN CYFIP2 CYP11B2 DENND5A DEXI DGKB DGKI DIPK2A DLG1 DNASE1 DPM2 DRGX DSCAM EDC3 EDRF1 EFEMP2 EGF ELF5 EPHA3 EPN2 EPS8L2 ERBB4 FAM120A FBN1 FER1L5 FEZ1 FGA FGFR1 FLT3 FMNL3 FSCN1 FYN FZD2 FZD5 G6PD GAB1 GBP1 GGA3 GIMAP4 GJA3 GJC1 GMFB GNG5 GRAMD2B GRM8 H2AC12 H4C8 HAMP HAP1 HBP1 HDAC2 HEPH HLA-DQA2 HMGB1 HNRNPA1 HNRNPK HPCAL4 HS3ST1 HSPB7 ICAM1 IFI44 IGL ILK INS IRF5 ISL1 ITGA5 KAT2A KCNK6 KLC2 KLHL13 LAIR1 LAPTM5 LGSN LILRB1 LMTK3 LPL LRRC1 LTAP1 MAGEA3 MAGED2 MAML3 MAN1A1 MAP3K14 MAPK3 MBD2 MFF MID1IP1 MMP20 MOCS1 MRPL11 MRPL48 MRPL50 MRPS2 MRPS35 MTX2 MYL12B MYOC NAA38 NCKAP1L NCR1 NDUFS2 NEK7 NF2 NHERF2 NMU NPFF NR1D1 NRP2 NUP88 OGT OMG OPRK1 OR12D1 OR2B2 ORAI1 OXA1L OXR1 OXSM PACRG PCBP2 PCDH11Y PDE4D PDHB PDIA5 PFAS PGM5 PICK1 PITPNM1 PLEKHA4 PLK5 PLPP3 PMAIP1 POLR3F PPAN PPM1F PPP1R16B PREPL PRKAB1 PRKAR1B PRRT2 PSG3 PSMA8 PSMB7 PSMF1 PSTPIP2 PTGER4 PTPN22 RAG1 RANGAP1 RELA RFLNB RGPD1 RIN1 RLIG1 RNPEPL1 ROBO2 RPL11 RPL5 S100A4 S100A6 S100A8 SALL1 SAMD10 SATB1 SCAMP3 SCO1 SELE SEMA3B SERINC3 SGTA SHC1 SIGLEC1 SLC1A4 SLC25A40 SLC25A6 SLC6A1 SLC6A17 SLC7A8 SNCA SP110 SPHK1 SPINK2 SPINT2 SSTR1 STON2 SULT2A1 SYT16 TAB3 TARDBP TCAF1 TEC TIMM8B TINF2 TMBIM6 TMEM163 TMT1A TNFAIP8 TNFRSF6B TOMM40 TP63 TRAF2 TRIM26 TRIM71 TSPAN7 TUFT1 TWIST2 UBA52 UBE2O UBE2S USH1C UTS2 VAT1 VKORC1 VTA1 WDR73 WFIKKN1 WIPF3 ZFYVE9 ZSCAN20
Column: EMS117977-supplement-Supplementary_Data2.xlsx-6235_preselected_GeneSets-Unnamed_321
Caption: run the final BubbleMap analysis, we used a total of 24 selected gene sets (**Supplementary Data 2**)

Genes (269): ABAT ABCC2 ABCF3 ABTB2 ACADVL ACIN1 ACOD1 ACOT9 ACY1 ADCYAP1 ADGRG3 ADGRL2 ADSS2 ALDH9A1 ALKBH7 ALOXE3 ALS2 AMBN ANAPC1 ANK2 ANKRD22 APEX1 APLP2 AQP9 ARPC5 ASPNAT ATP13A3 ATP2C1 BFSP1 BHLHE40 BMP7 C1R C1orf174 CAPN3 CASQ2 CATSPER1 CAV3 CBLN1 CD1B CDC20 CDCP1 CDH1 CDS1 CEACAM1 CELF4 CENPM CHCHD7 CLEC2D CLIC6 CLK3 CLU COX20 COX6A2 CREB1 CTSB CTSG CTSK CTSL CX3CL1 CYB5R3 CYFIP1 CYP8B1 DDIT3 DEXI DNM1 DPPA4 DPYSL4 DQX1 DSG1 DTX2 DYNLT2 ECT2 EEF1D EFEMP1 EFNA1 EIF2B4 EIF3A ELMO3 ETV5 EXTL2 F11R FAM110B FAM162A FAM3B FBLN7 FBXL20 FCER1A FGF16 FGFR4 FNDC4 GATAD2B GBP3 GJB3 GNA11 GNA14 GNG12 GNG7 GUCA1C GUSB H3C1 HCRTR2 HDAC1 HLA-G HMGB3 HMGN3 HNRNPLL HSH2D HSPA8 IFNA14 IFNA17 IFNL2 IL12RB1 IL6R IQGAP2 IRS2 ITGB4 ITGB6 KAT6B KDR KIR2DL4 KRT24 LARGE2 LCK LEKR1 LRRK1 LTF LYPD1 LYPD2 MAOB MAP1LC3C MARK1 MIGA2 MLLT11 MMP21 NEDD4 NFKB2 NGFR NLRC5 NLRX1 NUP155 NUP37 NXF1 OR1A1 ORC4 OSBPL9 P2RY1 P2RY14 PATL1 PCDH11X PCDHA7 PDZD4 PEX1 PEX16 PI4KB PIGV PIK3R1 PIP4P2 PIPOX PLAC8 PLD1 PLD3 PLEK2 PLPPR5 PNO1 PNOC POLR3F PPARD PPL PPOX PPP2R2A PPP3CA PSAT1 PSMB1 PSMB3 PSMF1 PTCH1 PYCARD RAB10 RAB27A RABGAP1L RAF1 RAI14 RAPGEF2 RAPGEF4 RBBP4 REP15 RGS14 RHOQ RIPK1 RNF111 RNF34 RPS2 RRAS RRM2 SAMM50 SASH1 SEC62 SEMA3A SERPINF1 SERPINF2 SERTAD2 SFXN4 SH3BP4 SIRT5 SKP1 SLC16A11 SLC1A2 SLC30A4 SLC35B4 SLC44A4 SLC45A3 SLC9A7 SNAI2 SNCB SOCS3 SPCS1 SPDEF SPTB SSTR2 ST7 STAM2 STARD8 STX12 STX4 SUPT3H SV2B SVIL TAF1D TCIRG1 TGFB2 THBS1 TIE1 TLR6 TMC5 TMCC1 TMED3 TMEM106B TMEM177 TMEM190 TNNC2 TOP2A TP73 TPSB2 TREM1 TRIOBP TSC22D3 TSPO TTC1 TTC23 TYROBP UBA6 UBE2T UNC13B USP18 VAMP3 VAV1 VNN1 WFDC8 WFIKKN2 WIPI2 WWTR1 XAF1 XCL1 YWHAE ZMYM2 ZMYND19 ZNF594 ZNF626 ZNF827
Column: EMS117977-supplement-Supplementary_Data2.xlsx-6235_preselected_GeneSets-Unnamed_322
Caption: run the final BubbleMap analysis, we used a total of 24 selected gene sets (**Supplementary Data 2**)

Genes (265): AACS AATF ABCB8 ABR ACO2 ACOD1 ACOT2 ADARB2 ADI1 AGO1 AGPAT4 AHSA1 AK4 AMPD3 ANXA11 APOBEC3B APOL6 AQP9 ARHGAP45 ARIH1 ARPC4 ATG5 ATP5MG ATP6V1E2 ATXN1 AXL BCAP31 BCKDHA BCLAF1 BCOR BTLA C1R C8orf34 CA9 CALM2 CASP8AP2 CAV1 CBL CCL22 CDC25A CDCA8 CDKN3 CDR2 CENPO CEP15 CHGA CHMP1A CHST15 CLEC2L COCH COL1A1 COX4I2 CSN2 CUL4A DAB2IP DCLK1 DEF6 DLG1 DOCK2 DSCAM DTX1 DUSP4 ECM2 EDN1 EDNRA EHD2 ELOVL4 EOLA2 EPB41 ERCC1 ERP44 ETV1 F7 FAM117A FAM193B FAM216A FFAR2 FGD6 FKBP1A FNDC5 FRK FUS FXN GABPB1 GM2A GNAO1 GNG10 GPR137B GPR4 GRPEL1 GSN GTF2B HAT1 HBP1 HCRTR1 HDAC2 HIRIP3 HMGN4 HNRNPC HOXB2 HS3ST5 HTT IL18 IL2 IL21R IL2RA IRAK1BP1 ITPA JAM3 JPH2 JUN KCNC1 KCNIP4 KCNMB2 KCNQ1 KCTD12 KLF10 KLRC4-KLRK1 LIME1 LRMDA LUC7L3 LYPD6B LYZ MAFK MAOB MAP3K13 MBD6 MED8 MLLT11 MMD MMP19 MMP23B MREG MRPL19 MRPS21 MTFMT MTSS1 MYG1 MYLK2 MYOC NASP NCOR2 NDUFS1 NEK7 NEUROD2 NF1 NFATC2 NFE2L2 NKIRAS1 NLGN2 NPC2 NT5C3B NUP35 NUP85 OCRL OPRM1 OR1D4 OR7D2 PABIR2 PATL1 PCGF5 PDE2A PELI2 PGK1 PHLPP2 PIBF1 PKIA PLA2G10 PLA2G3 PLPP3 POMC PPARA PPARG PPFIBP2 PPOX PPP2R2D PPP2R5A PPP3CC PRAF2 PRAM1 PROC PRSS3 PSEN1 PSG6 PSMC3 PTGER4 PTX3 PUS7 RAB3D RAB40B RAB5A RAD50 RAG2 RAI14 RBP2 RELB RFX2 RNASE4 RNF38 RNF8 RNPC3 RPS5 RTRAF S1PR4 SARNP SCN2B SELENOI SELENOS SEMA3D SERPINH1 SH3BP4 SLC1A5 SLC25A15 SLC26A6 SLC26A9 SLC4A11 SLC4A3 SLC4A4 SLC6A4 SLC7A7 SNAPIN SNX10 SPN SPTB SPTBN1 SPTSSA SSBP2 SSTR3 STOML2 SYT9 SZT2 TAOK3 TBCB TCF12 TESK2 TGS1 THOC6 TIAL1 TIGAR TIMM8B TMCO6 TMEM132E TMEM266 TMEM47 TNFRSF1A TRIP6 TRPV4 TSPOAP1 TTC8 TXNRD3 UBE2K UBFD1 UCP2 UNC93B1 UNG VRK3 WIF1 ZBTB1 ZC3HC1 ZDHHC17 ZFP36L2 ZFYVE1 ZHX2 ZNF23 ZNF385A
Column: EMS117977-supplement-Supplementary_Data2.xlsx-6235_preselected_GeneSets-Unnamed_323
Caption: run the final BubbleMap analysis, we used a total of 24 selected gene sets (**Supplementary Data 2**)

Genes (270): ACSL4 ACVR1 ACVRL1 ADAM15 ADAMTS14 ADM AKR1C1 ALDH1A1 ANKRD23 AP3M1 ARHGEF3 ARL6IP1 ARPP19 ATP5F1C ATP8A2 ATXN2 BAG6 BCL2L2 BCS1L BEX1 BEX5 BHLHE23 BID BLOC1S1 C4BPA C5orf47 CADM1 CALU CAMP CANX CAPN5 CATSPERD CBX5 CCKAR CCN2 CCNF CD160 CD207 CD40 CD69 CD81 CDC25B CDK5 CDK6 CELSR3 CENPU CFAP53 CHL1 CHRM1 CLEC3A COA4 COL25A1 COL5A2 COL9A1 CPM CREBBP CSF2RB CSNK2A2 DBT DCXR DDX10 DDX41 DEGS1 DIP2A DNER DOC2B DOCK2 EGR2 EIF5 ENTPD2 EPHA2 ESRRG EXPH5 FAM107A FARSA FARSB FNDC7 FOS FSTL1 FUS FYN FZD5 GAD1 GAPDH GBA2 GDI2 GHRL GLYR1 GNAI1 GNG11 GOLGA5 GPR4 GRIK4 HDAC6 HEXB HLA-A HLA-DQB2 HLA-DRB3 HMGN2 HMMR HS3ST3B1 IARS1 IFNL2 IGF2 IL36B IL5RA ISL1 JMJD1C JMJD6 KCNG4 KCNJ2 KDM6A KLF11 KLF4 KLHL3 KLHL42 KLRK1 KPNA3 KSR1 LCP1 LDLRAP1 LSP1 LTBP1 MACROD2 MAP2 MAP2K2 MAPRE3 MBNL1 MCOLN1 MED11 MGST2 MIS18BP1 MKLN1 MMP24 MOSPD3 MPV17 MRPL48 MRPL57 MTCL1 NAT1 NCDN NCOA4 NDUFB6 NFIA NFKB1 NIPAL1 NLRP3 NOS1 NOX4 NRG1 NRP1 NUP58 NUP93 NXN OMG OPRL1 OR1D5 OR52E6 OSBPL1A OSBPL3 OXR1 P2RX3 P3H1 PCDHA8 PDCD4 PDGFA PDIA2 PHACTR2 PHETA2 PI3 PI4K2A PICK1 PIK3CG PLA2G2F PLA2G4A PLAG1 PLAT PLCD1 POU2F2 PPARG PPP4R1 PRKAA1 PROS1 PRR15 PSMA7 PSMB4 PSMC6 PSMD7 PTPRN PUS7 RAB33B RABGAP1L RAD51C RAF1 RASAL1 RASGRP1 REN RGS19 RHOB RHOD RNF44 ROBO1 ROBO2 RPF2 RPL18A RPL19 RPS19 RPS8 RRM2B S100A4 SCHIP1 SERPINA5 SERPINE1 SETD6 SF3B5 SHH SLC15A3 SLC24A5 SLC25A25 SLC25A39 SLC35C1 SLC35H1 SLC37A4 SLC39A6 SLC48A1 SLC4A3 SLC5A2 SNX21 SPINT2 SPP2 SPSB2 SSTR4 SSX1 ST8SIA4 STK17B STOML2 STX7 SUGP2 SVIP SYT10 TBXAS1 TENT2 TEX101 TFPI2 TGFB1 TMEM167A TMEM38A TMEM74B TNFSF4 TNNT2 TPD52L2 TRIB3 TRIM27 TSPYL4 TUG1 TYR UBB UBE2Z UBR5 UCK1 UNC119 UTP18 VAMP1 VASP VIT WFDC2 WNT1 ZFP36L1 ZHX3 ZYX
Column: EMS117977-supplement-Supplementary_Data2.xlsx-6235_preselected_GeneSets-Unnamed_324
Caption: run the final BubbleMap analysis, we used a total of 24 selected gene sets (**Supplementary Data 2**)

Genes (268): ABCA12 ABI2 ABLIM2 ACOX1 ACTL6A ADAM19 ADM AFF1 AGPAT1 AGTR2 AHCTF1 AIP ALDH1A2 ALDH6A1 ALDH7A1 ANGPTL1 ANKFY1 APOO ARL11 ASAH1 ASIC2 ATP11C ATP6V0B ATP6V1G2 B4GALT3 BAX BCKDHA BCL2 BICD1 BMPR1A BRCA1 C10orf88 C3 CACNB4 CADM2 CAPNS2 CARD11 CBL CCDC3 CCL13 CCN5 CCNB2 CCNC CCND3 CD1A CD247 CD27 CD300C CD3E CD4 CD58 CDC25C CDON CKS1B CLEC3B CMC2 CNN3 CORO2A COX20 COX8A CSDE1 CSF1R CTNND1 CTSA CXCL11 CYLC1 CYP7A1 DEFB128 DLC1 DLST DNAJB2 DPYSL3 DR1 DSC2 DUSP6 EDN1 EGR1 EHD1 EIF4A1 EIF4A3 ELF5 EPHB2 ERBB2 ERN1 ESRP2 EZR FAM219A FANCA FASLG FBLIM1 FBXO3 FEN1 FGF3 FHOD3 FIGNL1 FMO3 FN1 FOLR2 FREM2 FSHR FTL FURIN GAS2L1 GFOD2 GNGT1 GPN3 GPX4 GPX8 GRIK5 GSPT1 H2BC12 HEXB HMBOX1 HMGA2 HMGB2 HMGCR HOXD4 HSPA5 HTRA1 ICOSLG IFITM1 IFNA7 IL18RAP IL21 IL27 INVS IRAK3 ITGB8 ITPK1 KCNMA1 KCNQ1 KIF2A LGSN LMNB1 LOXL2 LRG1 LRRC17 MAPK9 MCM5 MGP MIB1 MMP25 MN1 MOCS1 MORC4 MPI MPZL3 MRPL32 MRPS24 MSTN MTA1 MTOR NAA40 NCALD NDP NECAP1 NOTCH2 NPAS2 NR2F2 NRP1 NRXN2 NUP85 OAT OAZ3 OR1E1 OR1F1 OR4C12 OSBPL6 PCDHA9 PCSK5 PDXDC1 PEG10 PHLDB2 PHPT1 PIAS3 PIK3CB PIKFYVE PLCL2 PLEKHA1 PLEKHB2 POLD3 POLR2M PPP1CB PPP1R14D PRAG1 PRKACG PRKAR1A PRKAR2B PRKCD PSEN1 PSMB8 PSMD8 PTEN PTK2B PTPN2 PTPRC PTPRZ1 PXK PYDC2 RAB5B RALY RFTN1 RHOJ RIPK3 RNF166 RPA2 RRAGB SACK1D SATB1 SDHAF2 SEC11A SH2B3 SH3GLB1 SIRT1 SKIL SLC11A1 SLC16A3 SLC25A33 SLC25A39 SLC30A8 SLC35A3 SLC35B1 SLC36A1 SLC6A1 SLC7A10 SLC8A2 SNX22 SOX4 SPOP SPTLC2 SST SSTR5 STON2 SURF2 SVIL SYNPO2 TBK1 TC2N TCOF1 TEN1 TFAP2C TFPI2 THAP9 TIMP2 TLL2 TNC TOX TRPV1 TSPYL4 TSR2 TTC21A TUBA1B UBE2L6 VANGL1 VCP VEGFB VPS37B VTI1B WDR4 WNT10A WNT5A WNT5B XK ZKSCAN5 ZMAT3 ZNF254 ZPR1 ZRSR2
Column: EMS117977-supplement-Supplementary_Data2.xlsx-6235_preselected_GeneSets-Unnamed_325
Caption: run the final BubbleMap analysis, we used a total of 24 selected gene sets (**Supplementary Data 2**)

Genes (274): ABCA2 ABCC4 ABR ACOT13 ACTN2 ACTR2 ADSS1 AHNAK2 ALDOA ANGPT4 APCDD1 APOA1 ARHGEF16 ARL2 ARPP21 ARRDC3 ASPN ATP1A1 ATP1B3 ATXN7L1 AURKA BCL11A BCL2L11 BET1L BHLHA9 BLTP1 BMP4 BRS3 BSG CALM1 CBFA2T3 CCBE1 CCER1 CCL5 CCNT2 CCPG1 CCR7 CCSER2 CCT7 CD209 CD84 CDC27 CDHR2 CDK14 CDS1 CEP76 CLDN2 CLEC10A CLEC4A CNN2 CNTN1 COL16A1 COL4A6 CPTP CR2 CRH CRISPLD2 CSK CSNK1G1 CYBB CYP4B1 DDX5 DEFB105B DEPP1 DESI2 DHCR7 DHRS1 DHTKD1 DKK1 DNAI1 DUSP14 DUSP22 DYNC1LI2 E2F1 EDAR EDN1 EFNB1 EGF EIF5A2 ELOA EPN2 EVX1 FBXO5 FEM1B FOSL2 GGH GJA5 GLE1 GNA15 GNGT2 GPLD1 HLA-B HMGCR HOMER3 HOXC6 ID3 IDH3B IFNA16 IFNA2 IFNGR1 IL1B IL6 INTS9 IRX6 ITGA2 IZUMO1 JAK2 KCNH3 KIRREL1 KMT5A KRAS KRT19 LAMP1 LEF1 LEP LPP LRRFIP2 MAPK11 MAPK1IP1L MAPK3 MBD5 MCM4 MFAP1 MFSD8 MGST1 MIP MME MMP24 MMP26 MRPS25 MSN MSRB3 MYC MYH3 MYL1 MYL4 MYO10 MYRIP MYT1 NACC1 NDUFA13 NFIX NKX1-2 NR4A1 NRL NUCLEOLIN NUP58 OR1E2 OR51I1 OR8U3 PABPN1 PALLD PDCD1LG2 PDGFA PFKFB4 PGC PIGR PIP4K2A PLAUR PLEKHM1 PLPBP PLPPR3 PNPO POU6F2 PPP1R17 PRDX3 PRELID1 PRKCE PRND PROCR PRTFDC1 PSAP PSMC3 PTK2B PTPRS RAB11FIP1 RAB3A RAB40B RAB43 RAB5B RAD51AP1 RB1CC1 RGS2 RHD RHOBTB2 RNF44 RPS27A RSBN1 RUFY3 RUNX1 S100A9 S100P SATB2 SCD SCGB1A1 SCN7A SCOC SDHD SEC22C SEC24B SELE SEMA3A SERPING1 SETMAR SF3B5 SH3BP2 SIKE1 SKAP2 SLC25A15 SLC2A11 SLC31A1 SLC39A13 SLC46A3 SLC71A1 SLC75A1 SLC9A5 SNAP29 SNCG SNRNP40 SORBS3 SORD SP3 SPARCL1 SPATA6 SPTBN1 SRSF4 STAT6 STBD1 STX12 STXBP6 SYCP2L SYNPR SYT7 TAC1 TBC1D4 TBX3 TDRD5 TERT TGFB2 TH TIMM10 TIMM8A TIPIN TLE3 TMEM158 TMEM205 TNKS2 TNR TRIM59 TRPM1 TSPAN33 TTYH2 TYK2 UBAP2 UBE2E1 UBE3A UGT2A1 USP10 VAMP8 VDAC1 VOPP1 VPS16 VPS35 VWA5B2 WARS2 WNK1 WNT1 WNT10B XKR6 YAP1 YPEL1 YTHDC2 ZKSCAN3 ZPR1
Column: EMS117977-supplement-Supplementary_Data2.xlsx-6235_preselected_GeneSets-Unnamed_326
Caption: run the final BubbleMap analysis, we used a total of 24 selected gene sets (**Supplementary Data 2**)

Genes (270): A1BG ABL2 ADARB1 AFF4 AGO1 AIF1 AKAP8 AKT1 ALDH3A2 ALDOB ALYREF AMMECR1 ANK1 ANXA1 AQP4 ARMC9 ATG14 ATP2A3 ATP5F1E ATP5MC2 ATP6V1F BABAM2 BCL11A BMP6 C1QBP C1S CA3 CALD1 CASKIN1 CAV1 CAVIN3 CBFA2T2 CCNF CD2BP2 CD6 CD83 CDCA2 CDK11A CDK2AP1 CIP2A CKS2 CLDN1 CLEC4C CNN2 COA4 COA7 COL12A1 COL4A6 COL6A1 COQ8A CPB1 CRADD CRHBP CSNK1G1 CST6 CTBP2 CTPS1 CTSD CTSH CXCL1 CXCR4 DCD DDX4 DEFB104A DKK1 DNAJA3 DNAJB2 DNAJC3 DSN1 DSTN DUS4L DZIP3 EBP ECI1 EDN1 EGLN3 EHD2 EMCN ENC1 ENPP6 EPDR1 EPHA5 ETV2 EYA2 FADD FBXW4 FCGR3A FCGR3B FFAR3 FOXA1 FOXJ1 FRMD1 GABRA1 GALNT9 GJB1 GK GLMN GNA11 GNG3 GNRH1 GOLPH3L GPM6A GSN GUCY1A2 H2AC25 H3C15 HACD3 HAO1 HCAR1 HEXB HM13 HMBOX1 HS3ST1 HTR1F ID2 IFNAR1 IL2 IL6R IMPDH2 INHA IRAK3 IRGM KCNA4 KCNK1 KCNK9 KIF15 KIT KLF5 KMT2E L1CAM LAMA3 LCE2B LMBR1L LMO2 LNPEP LPO LRP3 LRRN1 MAP4K3 MFSD2A MITF MMP13 MMP27 MPEG1 MRPL30 MTHFD2 MUC1 MUCL1 MUL1 MYADM MYBPC3 MYH11 MYH2 MYO16 MYO1E MYO7B MYOZ2 NCF2 NCOA3 NDFIP1 NEBL NONO NOVA1 NPTN NR6A1 NTRK1 OAF OR1G1 OR5AK2 OR9G4 OXTR P2RX2 PAXBP1 PCCB PCDHA2 PCDHA6 PEX11A PEX2 PFN1 PIR PLAT PLCG1 PLXNA4 POLQ PPP1R9A PPP1R9B PRCP PRKAG1 PRKD2 PRODH PSMD6 PSME1 PTPRZ1 RAB5C RAN RB1 RBMY1C RCAN2 REL RFFL RIN3 ROM1 RPL12 RPS19 SAMD15 SCAP SFTPA1 SFXN2 SH2D5 SHH SHPK SIGLEC15 SIK1 SIX2 SLAMF1 SLC25A13 SLC25A29 SLC25A45 SLC2A5 SLC2A9 SLC39A11 SLC4A3 SLC4A9 SLC7A10 SLC9D1 SNW1 SOCS6 SRPRA SSH1 ST14 STX10 SYT11 TANC1 TENM1 TF TICAM2 TIMELESS TIMM17B TLCD5 TNFAIP1 TNFAIP3 TNFRSF21 TNFSF8 TNFSF9 TP53 TPM2 TRAF6 TRIB1 TSFM TYMS UBE2Q2 UBE2V1 UBR5 VAMP8 VEGFA VPS13D VWA5A WIPF1 WNT10B WNT11 WTAP XCL2 XPNPEP1 XYLT1 YWHAB ZFTA ZMAT3 ZNF207 ZNF322 ZNF438
Column: EMS117977-supplement-Supplementary_Data2.xlsx-6235_preselected_GeneSets-Unnamed_327
Caption: run the final BubbleMap analysis, we used a total of 24 selected gene sets (**Supplementary Data 2**)

Paper: PMC7610367 (part 17 of 42)
